Source: Rummagene, which extracts columns of genes from supplementary tables. Genes are given as human symbols even where the study used another organism, and not in the table's order.

Genes (12): RPS17, BTBD1, AP3B2, CPEB1, WHAMM, HOMER2, FSD2, TM6SF1, SH3GL3, HDGFL3, ADAMTSL3, BNC1
Column: 12920_2018_445_MOESM1_ESM.docx-0-Gene
Caption: The presence of the **1**  Table S1. Genes with a known function included in the 15q25.2 duplication. (DOCX 18 kb)

Paper: PMC6327496
